Paper: PMC9974476
Source: Rummagene, which extracts columns of genes from supplementary tables. Genes are given as human symbols even where the study used another organism, and not in the table's order.

Column: pnas.2205247120.sd09.xlsx-Sheet1-Unnamed_2
Caption: Dataset S09 (XLSX)  Click here for additional data file
Genes (10): CRK, CSRP1, HSPA6, KPNA1, MRTFB, PUM1, SF3B5, SIN3B, SPAG9, WDR44

Column: pnas.2205247120.sd08.xlsx-Sheet1-Unnamed_1
Caption: Dataset S08 (XLSX)  Click here for additional data file
Genes (136): ACTA1, ACTC1, ADH7, ALDH1A2, ANGPTL2, ANO3, APBB1IP, ARHGAP6, ARHGEF38, ATP1A2, ATP2B3, AZIN2, BRINP1, C1QL3, CACNA1G, CAMK2N2, CEBPA, CELF4, CGNL1, CPLX2, CSNK1A1L, DACH1, DDX3Y, DES, DMRTC1B, DNAI2, DTX1, EFNB2, ENHO, EPHA1, ERC2, FGF10, FGF18, FGF7, FGFR2, FOXG1, GALNT18, GBP6, GDAP1L1, GIMAP5, GJA4, GK2, GRIA3, GSTA1, H1-4, H2AC12, H2AC13, H2AC14, H2AC16, H2AC17, H2AC25, H2BC13, H2BC15, H2BC17, H2BC26, H2BC3, H2BC9, H3C13, H3C7, H4C11, H4C12, H4C13, H4C6, HIPK1, HLA-G, HMGCS2, HSPA1L, HTR1B, ID2, INHBA, ITPR1, KANTR, KCNA4, KCNC2, KCNF1, KCNJ4, LGALS9B, LGALS9C, LMO1, LRATD1, LRRC4C, MASP1, MPP1, MYH11, NEXMIF, NGF, NKX1-1, NOG, NPPC, NRXN2, NXPH3, PABPC1L2A, PABPC1L2B, PCDH19, PCDH7, PCDHGC4, PGK2, PHOSPHO1, POTEF, POTEG, POTEI, POU3F4, PRDX1, PRKACG, PTBP2, PTCHD1, PTGS1, PTGS2, PTPRN, PYGM, RND1, RPL10L, S1PR1, SLC1A6, SP3, STMN2, SYN1, SYT13, TBPL2, TCF4, TFAP2B, TMEM238, TNNC1, TUBA3C, TUBA4A, TUBA4B, TUBB8, UBE2B, UBE2NL, USP9Y, UTY, VEGFD, XDH, ZBTB20, ZFY, ZNF385A
